Gene lists read by software from the paper's tables and supplementary files (Rummagene). Names were converted to human gene symbols, whatever the organism studied; row order is not kept.

Genes (9): FTH1, STEAP3, FTL, NCOA4, TFRC, SLC40A1, CP, GAPDH, HEPH
Column: fphar-15-1407659.nxml--Unnamed_0

Genes (7): NCOA4, FTH1, HEPH, CP, SLC40A1, TFRC, FTL
Column: Table1.XLSX-Sheet1-DMT1

Paper: PMC11366873
